Paper: PMC3582727
Gene lists read by software from the paper's tables and supplementary files (Rummagene). Names were converted to human gene symbols, whatever the organism studied; row order is not kept.

Column: v1.xml-Table_3-Gene_symbol
Genes (7): ALDH1L1, BAG3, CALM1, DUSP3, FKBP5, KCNK1, SYN2
